Paper: PMC10722847
Source: Rummagene, which extracts columns of genes from supplementary tables. Genes are given as human symbols even where the study used another organism, and not in the table's order.

Column: 12906_2023_Article_4275.nxml--Gene
Caption: with a Step One Plus Real Time PCR System (Applied Biosystems, CA, USA). Table **1**  The primer sequences for the real-time PCRIRS1PI3K p100αAKTGLUT2PEPCKG6PaseATF6αGRP78CHOPGAPDH
Genes (8): AKT1 DDIT3 G6PC1 GAPDH HSPA5 IRS1 PCK2 SLC2A2
